Gene lists read by software from the paper's tables and supplementary files (Rummagene). Names were converted to human gene symbols, whatever the organism studied; row order is not kept.

Genes (8): BARD1 FGFR1 IDH1 MET PTCH1 PTEN TERT TP53
Column: pore-28-1610233.nxml--DNA-based_mutation
Caption: grade four astrocytomas, and one case of each (astroblastoma, central neurocytoma, medulloblastoma, and liponeurocytoma) (**Table 1**)  Demographic data of the 23 patients with CNS tumours, including NGS findings of DNA-based and RNA-based mutationsBRAFV600E/TP53IDH1/ATRX/TP53/BCOR/PTCH1METBRAFV600 ETERT/PTEN/FGFR4TP53BRAFV600E/TP53/APCTERT/PTENPTCH1TERTFGFR1BARD1ATRX/TERTIDH1

Paper: PMC8918486
